Paper: PMC3458714
Source: Rummagene, which extracts columns of genes from supplementary tables. Genes are given as human symbols even where the study used another organism, and not in the table's order.

Column: v1.xml-Table_1-Sirtuin; v1.xml-Table_2-Gene
Genes (7): SIRT3, SIRT4, SIRT1, SIRT6, SIRT2, SIRT5, SIRT7
